Paper: PMC8805725
Gene lists read by software from the paper's tables and supplementary files (Rummagene). Names were converted to human gene symbols, whatever the organism studied; row order is not kept.

Column: supp_gr.275723.121_Supplemental_Table_S5.xlsx-Table_S5F-Unnamed_1
Caption: Supplemental Material
Genes (13): C8orf82, GPT, KIFC2, LRRC14, PLEC, PPP1R16A, RECQL4, RPL8, TONSL, VPS28, ZFTRAF1, ZNF34, ZNF7
